Paper: PMC8208041
Gene lists read by software from the paper's tables and supplementary files (Rummagene). Names were converted to human gene symbols, whatever the organism studied; row order is not kept.

Column: MCS006090Baz.nxml--Gene
Caption: analysis (see Methods), we identified 11 potential driver mutations meeting retention criteria. These variants (**Table 1**)  Variants identified in the buccal swab sample and sorted cell populations using whole-exome sequencingGenotypeNRASCLOCKTET2BRD2CDKN1AEZH2BMPR1AFOXA2ASXL1CHEK2ZRSR2
Genes (11): ASXL1 BMPR1A BRD2 CDKN1A CHEK2 CLOCK EZH2 FOXA2 NRAS TET2 ZRSR2
